Gene lists read by software from the paper's tables and supplementary files (Rummagene). Names were converted to human gene symbols, whatever the organism studied; row order is not kept.

Genes (111): AFP, ANGPTL4, BDNF, BIRC5, BNIP3, BRCA1, BRCA2, BUB1, C5AR1, CAV1, CD24, CD36, CDC25C, CDCP1, CDH1, CDH3, CDKN2A, CDKN3, CDX2, CEACAM1, CEACAM5, CEACAM6, CEACAM8, CENPF, CHEK2, CLDN18, COL13A1, CRABP2, CRYAB, CXCL12, CXCL14, DAPK1, DAPK2, DOK2, E2F1, EGF, ERBB2, ETV4, EZH2, F10, FGF2, FOXA1, GDF2, HMGA1, HMOX1, HOXA10, HTRA3, IL6, INHBB, IRX1, ITGA2, ITGA8, ITGB4, KIF18A, KL, KRT14, LAMB3, LATS2, LDHA, MAD2L1, MET, MMP11, MMP13, MMP3, MMP9, MUC4, NOX4, NQO1, NTRK2, NTRK3, ONECUT1, PAK1, PBK, PCNA, PDGFB, PDK4, PHLDA2, PIK3R1, PLAU, PLK1, PPARG, PRDX4, PRKCQ, PTHLH, PTK6, PTRH2, RAC3, ROR1, S100A4, S100A7, SBSN, SCRIB, SEMA7A, SERPINB5, SESN1, SKP2, SLC2A1, SLCO1B3, SLPI, SMAD7, SPINK1, SPP1, SRPX2, THY1, TIMP1, TNC, TRIM31, TUBB3, TWIST1, UBE2C, UCHL1
Column: Table2.XLSX-Sheet1-ID
Caption: Click here for additional data file

Genes (127): ADCY10, AFAP1L1, AFP, ANGPTL4, BCL2L15, BDNF, BIRC5, BNIP3, BRCA1, BRCA2, BUB1, C5AR1, CAV1, CCDC178, CCN1, CCN2, CCN6, CD24, CD36, CDC25C, CDCP1, CDH1, CDH3, CDK1, CDKN2A, CDKN3, CDX2, CEACAM1, CEACAM5, CEACAM6, CEACAM8, CEMIP, CENPF, CHEK2, CLDN18, COL13A1, CRABP2, CRYAB, CXCL12, CXCL14, DAPK1, DAPK2, DOK2, E2F1, EGF, ERBB2, ETV4, EZH2, F10, FGF2, FOXA1, GDF2, HMGA1, HMOX1, HOXA10, HTRA3, IL17A, IL6, INHBB, IRX1, ITGA2, ITGA8, ITGB4, ITPRIP, KIF18A, KL, KRT14, LAMB3, LATS2, LDHA, MAD2L1, MET, MMP11, MMP13, MMP3, MMP9, MNX1, MUC4, NOX4, NQO1, NTRK2, NTRK3, ONECUT1, PAK1, PBK, PCNA, PDGFB, PDK4, PHLDA2, PIK3R1, PLAU, PLK1, PPARG, PRDX4, PRKCQ, PTHLH, PTK6, PTRH2, RAC3, ROR1, S100A4, S100A7, SBSN, SCRIB, SEMA7A, SERPINB5, SESN1, SIRPA, SKP2, SLC2A1, SLCO1B3, SLPI, SMAD7, SPINK1, SPP1, SRPX2, THY1, TIMP1, TNC, TRIM31, TUBB3, TWIST1, UBE2C, UCHL1, ZEB1, ZEB2, ZG16B
Column: Table1.XLSX-Sheet1-gene
Caption: Click here for additional data file

Genes (7): ANGPTL4, CDX2, COL13A1, ITGB4, KIF18A, KRT14, RAC3
Column: fcell-11-1125782.nxml--ARGs
Caption: risk scores of the seven screened ARGs determined by multivariate analysis are shown in **Table 1**  Seven ARGs selected by multivariate cox resultsANGPTL4ITGB4COL13A1KRT14RAC3CDX2KIF18A

Paper: PMC10165631
